Paper: PMC6282949
Source: Rummagene, which extracts columns of genes from supplementary tables. Genes are given as human symbols even where the study used another organism, and not in the table's order.

Column: PROS-78-1299-s001.docx-0-Unnamed_0
Caption: Figure S1. TCGA analysis showed expression patterns of MCM family members in PCa. (A‐I). Figure S2. Taylor dataset analysis showed MCM2, MCM3, MCM7 and RECQL4 were not associated with PCa prognosis. Figure S3. MCM10 expression was not significantly correlated with the DNA methylation status and CNV status in PCa. Figure S4. DepMap dataset analysis showed MCM10 knockout inhibited prostate cancer cell proliferation  Click here for additional data file
Genes (31): INHBA GAPDH MAPK9 SPP1 CD47 WWTR1 PTK2B EIF2S1 TP53I3 NR3C1 MCM10 SNAI2 NCOA3 CDKN1A CDK6 SLC39A10 CAV1 OLR1 FGF2 KLF4 PIK3CB EGFR CCN1 MDM2 JUN SATB2 LTB TGFBR3 ING3 MAD2L1 ICAM1
